Paper: PMC8080245
Source: Rummagene, which extracts columns of genes from supplementary tables. Genes are given as human symbols even where the study used another organism, and not in the table's order.

Column: vdab034_suppl_supplementary_materials.docx-2-Transcription_factors_with_binding_sites_on_MR1_promoter
Caption: An overview of our sample and data collection is included in **Supplementary Information**  Click here for additional data file
Genes (22): POU2F2, CEBPB, HOXA13, LHX3, LHX2, FOXJ3, NFATC1, FOXA3, PRDM1, FOXJ2, HNF1A, HNF1B, IRF1, FOXH1, AIRE, MECOM, ZFP82, IRF2, SRY, IRF8, FOXQ1, AR
